Paper: PMC8957708
Source: Rummagene, which extracts columns of genes from supplementary tables. Genes are given as human symbols even where the study used another organism, and not in the table's order.

Column: NIHMS1787421-supplement-3.csv--Unnamed_0
Caption: al., 2021 showed conservation of this PSC transcriptome program in mice (Figure 4B, top; **Data S2**)
Genes (161): ABCA13, ABCC4, ABTB3, ADAM10, ADAMTS17, ADAMTS18, ADD3, ADGRA3, ADGRL2, AGR2, AHCYL2, ALDH1A2, AMMECR1, AMOT, APP, AR, ARHGEF26, ARL15, ASAP3, ASXL3, ATF7IP, BCKDHB, BCL2, BMP6, BNC2, CACNA1A, CACNA2D3, CALN1, CASK, CCDC148, CCDC88C, CDK6, CECR2, CHST11, CNTN3, COL11A1, COL4A6, CORIN, CPNE4, CSGALNACT1, CXADR, DCHS2, DOCK1, DPY19L2, EBF1, EPB41L1, EPB41L4A, ERI1, ETV6, EYA4, FARP1, FGFR2, FGGY, FIGN, FMNL2, FOXN3, FRAS1, FREM1, FREM2, FRMD4B, FUT8, GALNT10, GALR1, GARNL3, GLI3, GNAQ, GPC3, GRAMD1C, GRHL2, GULP1, HES1, HIBCH, HMGCLL1, HUNK, ID3, ID4, IGSF1, IKZF2, IQGAP2, ITGA6, LHX3, LIMCH1, LRCH1, LTBP1, MAGI1, MAML2, MAST4, MGAT5, MID1, MLLT3, MPPED2, MSRB3, NAALADL2, NFIA, NFIB, NFIX, NHS, NHSL1, NKAIN3, NMD3, NRCAM, NRG3, NTNG1, OPHN1, PAK1, PARD3B, PARVA, PBX1, PCDH11X, PCSK6, PDE1C, PDZRN3, PEAK1, PHLPP1, PIAS1, PKP4, PLCH1, PLEKHA7, PLXDC2, PLXNA4, PPP2R2B, PRRG4, PTPRT, RAD51B, RAI14, RANBP3L, RAPGEF5, RBBP8, RBPMS, RFX3, RFX4, RNF217, ROR1, SCARB1, SHROOM3, SLC16A2, SNCAIP, SORL1, SPATS2L, STARD13, STK3, STK38, STOX1, SUCLG2, SYNPR, TBL1XR1, TBX20, TCF7L1, TEAD1, THSD4, TIAM2, TMEM132D, TMEM65, TNIK, TNS3, TRIM2, TRIM36, UST, WLS, ZFP36L1, ZNRF3

Column: NIHMS1787421-supplement-4.csv--Unnamed_0
Caption: was associated with increased chromatin accessibility at the corresponding gene promoters (Figure 4A, bottom; **Data S3**)
Genes (170): ABCA13, ABCC4, ABTB3, ADAM10, ADAMTS17, ADAMTS18, ADD3, ADGRA3, ADGRL2, AGR2, AHCYL2, ALDH1A2, AMMECR1, AMOT, APP, AR, ARHGEF26, ARL15, ASAP3, ASXL3, ATF7IP, BCKDHB, BCL2, BMP6, BNC2, CA10, CACNA1A, CACNA2D3, CALN1, CASK, CCDC148, CCDC88C, CDK6, CECR2, CHST11, CNTN3, COL11A1, COL21A1, COL4A6, CORIN, CPNE4, CSGALNACT1, CXADR, DCHS2, DOCK1, DPY19L2, EBF1, EPB41L1, EPB41L4A, ERI1, ETV6, EYA4, FARP1, FGFR2, FGGY, FIGN, FMNL2, FOXN3, FRAS1, FREM1, FREM2, FRMD4B, FUT8, GALNT10, GALR1, GARNL3, GLI3, GNAQ, GPC3, GRAMD1C, GRHL2, GULP1, HES1, HIBCH, HMGCLL1, HUNK, ID3, ID4, IGSF1, IKZF2, IQCJ-SCHIP1, IQGAP2, ITGA6, LHX3, LIMCH1, LRCH1, LTBP1, MAGI1, MAML2, MAST4, MGAT5, MID1, MLLT3, MPPED2, MSRB3, NAALADL2, NFIA, NFIB, NFIX, NHS, NHSL1, NKAIN3, NMD3, NRCAM, NRG3, NTNG1, OPHN1, PAK1, PARD3B, PARVA, PBX1, PCDH11X, PCSK6, PDE1C, PDZRN3, PEAK1, PHLPP1, PIAS1, PKP4, PLCH1, PLEKHA7, PLXDC2, PLXNA4, PPP2R2B, PRRG4, PTPRT, QKI, RAD51B, RAI14, RANBP3L, RAPGEF5, RBBP8, RBPMS, RFX3, RFX4, RNF175, RNF217, ROR1, SCARB1, SCD5, SHROOM3, SLC16A2, SNCAIP, SORL1, SPATS2L, STARD13, STK3, STK38, STOX1, SUCLG2, SYNPR, TBL1XR1, TBX20, TCF7L1, TEAD1, THSD4, TIAM2, TMEM132D, TMEM65, TNIK, TNS3, TRIM2, TRIM36, UST, WLS, ZFP36L1, ZNF462, ZNF521, ZNF532, ZNRF3

Column: NIHMS1787421-supplement-5.csv--Unnamed_0
Caption: mouse pituitary snATAC-seq data showed an association with increased promoter accessibility (Figure 4B, bottom; **Data S4**)
Genes (152): ABCA13, ABCC4, ABTB3, ADAM10, ADAMTS17, ADAMTS18, ADD3, ADGRL2, AHCYL2, ALDH1A2, AMMECR1, AMOT, APP, AR, ARHGEF26, ARL15, ASAP3, ASXL3, ATF7IP, BCKDHB, BCL2, BMP6, BNC2, CACNA1A, CACNA2D3, CALN1, CASK, CCDC148, CCDC88C, CDK6, CECR2, CHST11, CNTN3, COL11A1, COL4A6, CORIN, CPNE4, CSGALNACT1, CXADR, DCHS2, DOCK1, DPY19L2, EBF1, EPB41L1, EPB41L4A, ERI1, ETV6, EYA4, FARP1, FGFR2, FGGY, FHIP1A, FIGN, FMNL2, FOXN3, FRAS1, FREM1, FREM2, FRMD4B, FUT8, GALNT10, GALR1, GARNL3, GLI3, GNAQ, GPC3, GRHL2, GULP1, HES1, HIBCH, HMGCLL1, HUNK, ID3, ID4, IGSF1, IKZF2, IQGAP2, ITGA6, LHX3, LIMCH1, LRCH1, LTBP1, MAGI1, MAML2, MAST4, MID1, MLLT3, MPPED2, MSRB3, NAALADL2, NFIA, NFIB, NFIX, NHS, NHSL1, NKAIN3, NMD3, NRCAM, NRG3, NTNG1, OPHN1, PAK1, PARD3B, PARVA, PBX1, PCDH11X, PCSK6, PDE1C, PDZRN3, PHLPP1, PKP4, PLCH1, PLEKHA7, PLXDC2, PLXNA4, PPP2R2B, PRRG4, PTPRT, RAD51B, RAPGEF5, RBBP8, RBPMS, RFX3, RFX4, RNF217, ROR1, SCARB1, SHROOM3, SLC16A2, SNCAIP, SORL1, SPATS2L, STARD13, STK3, STK38, STOX1, SUCLG2, TBL1XR1, TBX20, TCF7L1, TEAD1, TIAM2, TMEM132D, TMEM65, TNIK, TNS3, TRIM2, TRIM36, UST, WLS, ZFP36L1, ZNRF3

Column: NIHMS1787421-supplement-2.csv--Unnamed_0
Caption: for the highest weighted 200 genes; Figure 4C for the highest weighted 30 genes; **Data S1**
Genes (171): ABCA13, ABCC4, ABTB3, ADAM10, ADAMTS17, ADAMTS18, ADD3, ADGRA3, ADGRL2, AGR2, AHCYL2, ALDH1A2, AMMECR1, AMOT, APP, AR, ARHGEF26, ARL15, ASAP3, ASXL3, ATF7IP, BCKDHB, BCL2, BMP6, BNC2, CA10, CACNA1A, CACNA2D3, CALN1, CASK, CCDC148, CCDC88C, CDK6, CECR2, CHST11, CNTN3, COL11A1, COL21A1, COL4A6, CORIN, CPNE4, CSGALNACT1, CXADR, DCHS2, DOCK1, DPY19L2, EBF1, EPB41L1, EPB41L4A, ERI1, ETV6, EYA4, FARP1, FGFR2, FGGY, FHIP1A, FIGN, FMNL2, FOXN3, FRAS1, FREM1, FREM2, FRMD4B, FUT8, GALNT10, GALR1, GARNL3, GLI3, GNAQ, GPC3, GRAMD1C, GRHL2, GULP1, HES1, HIBCH, HMGCLL1, HUNK, ID3, ID4, IGSF1, IKZF2, IQCJ-SCHIP1, IQGAP2, ITGA6, LHX3, LIMCH1, LRCH1, LTBP1, MAGI1, MAML2, MAST4, MGAT5, MID1, MLLT3, MPPED2, MSRB3, NAALADL2, NFIA, NFIB, NFIX, NHS, NHSL1, NKAIN3, NMD3, NRCAM, NRG3, NTNG1, OPHN1, PAK1, PARD3B, PARVA, PBX1, PCDH11X, PCSK6, PDE1C, PDZRN3, PEAK1, PHLPP1, PIAS1, PKP4, PLCH1, PLEKHA7, PLXDC2, PLXNA4, PPP2R2B, PRRG4, PTPRT, QKI, RAD51B, RAI14, RANBP3L, RAPGEF5, RBBP8, RBPMS, RFX3, RFX4, RNF175, RNF217, ROR1, SCARB1, SCD5, SHROOM3, SLC16A2, SNCAIP, SORL1, SPATS2L, STARD13, STK3, STK38, STOX1, SUCLG2, SYNPR, TBL1XR1, TBX20, TCF7L1, TEAD1, THSD4, TIAM2, TMEM132D, TMEM65, TNIK, TNS3, TRIM2, TRIM36, UST, WLS, ZFP36L1, ZNF462, ZNF521, ZNF532, ZNRF3
